Paper: PMC4826614 (part 1 of 2)
Source: Rummagene, which extracts columns of genes from supplementary tables. Genes are given as human symbols even where the study used another organism, and not in the table's order.

Column: NIHMS723235-supplement-Table_S5-S6.xlsx-Table_S5-Official_Gene_symbol
Caption: mutation-specific interactome was identified, which is characterized mainly by gain of novel interaction partners (**Supplementary Table S5**)
Genes (207): STRAP, AKAP12, NCBP1, SAMHD1, DNAJB12, CHUK, CTSD, RPL36, LMAN2, FTH1, KDELR1, CLPTM1, PPA1, ABCC11, MRPL11, RPL34, DAZAP1, RPL10, PSMD4, SCRIB, CALML3, MAT2A, RAB3B, KPNA6, HLA-F, PXDN, DNAJB1, BSG, RFC2, RPL15, PSMB1, PGAM2, IL1R2, RRM2, YME1L1, DCTN2, ACLY, ALG1, DPM1, STRBP, MPRIP, HSPB1, HSD17B4, AUP1, SEPTIN7, UGGT1, EIF3L, CBR1, PRKCSH, PSMB8, RAB3GAP2, EIF5A, ITCH, PHB1, HAX1, SNRPA, NCEH1, PSMD1, GSN, DNAJB2, PSMB4, STAU1, H1-10, EIF3M, SSR1, EIF3A, OTULIN, PSMA2, CNN2, FSCN1, PSMB5, PTCD3, SAR1A, PSMD11, SERPINA1, UQCRC1, MVP, GDI1, SKIC8, AHSA1, SFXN3, ERLIN1, PDXDC1, PRPF39, DSTN, ATAD3A, TAP2, UGDH, PSMB2, MCM2, NDUFA9, GLO1, ERH, RPL10A, UBTF, CTBP2, TP53, MMS19, PRRC2C, ITGA3, PSMD12, COPE, EBNA1BP2, CDH3, UBA1, PGAM1, ABCB8, TUBG2, AMFR, POLR2E, ESYT1, MX2, GANAB, TM9SF2, DAP3, FAF2, UPF1, LRPPRC, NCBP2, TOR4A, PURB, CCAR2, SMARCC2, TRAFD1, PDXK, TKT, IQGAP3, DERL2, PTGES, LAMB3, TMEM165, SERPINC1, ZYG11B, RARS1, ABCB10, ATP5MG, GDI2, KLHDC10, CAST, B2M, ATP5PD, PSMD7, VDAC2, HDAC2, TAF10, GFPT1, COPB1, LDHAL6A, ANKRD13A, SEC16A, PSMD14, SLC25A12, ITIH2, EIF3E, PYGL, RAC2, ITGB1, SLC25A10, PARK7, SEC24C, PSMA4, SORCS1, TMEM40, BAG3, PDIA4, SURF4, RPS15, LDHB, AIMP1, SRP14, YTHDF3, TNS3, MYO18A, SLIRP, NOP53, PSMD8, PLD3, TNRC6B, PGAM4, RFC5, TPR, ARL6IP4, VTN, ITGB4, PSMD3, PSMC5, UBAC2, PSMA7, CNOT12, ZW10, RTRAF, MX1, AFG2A, CAPN2, TAX1BP1, PPP2R2B, UBXN1, AGK, COPA, PSMA8, KDELR2, ISG15, CDH1, ICAM1, ARCN1, RPL37A, MOV10

Column: NIHMS723235-supplement-Table_S5-S6.xlsx-Table_S6-Official_Gene_symbol
Caption: mutation-specific interactome was identified, which is characterized mainly by gain of novel interaction partners (**Supplementary Table S5**)
Genes (52): PRKCSH, KLHDC10, PSMB1, ZYG11B, PSMA7, PSMD4, KDELR2, COPA, PSMD8, PSMD11, PSMD3, PARK7, PSMD1, SURF4, PSMB2, PDIA4, AMFR, KDELR1, CAST, PSMD7, SERPINA1, PSMA4, AUP1, AIMP1, YME1L1, UBXN1, PSMA2, UBA1, DNAJB12, COPB1, ISG15, PSMB5, UGGT1, DNAJB2, PSMA8, PSMD12, PSMB8, SERPINC1, ERLIN1, PSMD14, FAF2, CAPN2, ITCH, UBAC2, PSMB4, LMAN2, DERL2, COPE, BAG3, GANAB, PSMC5, CTSD

Column: NIHMS723235-supplement-Table_S15.xlsx-Sheet1-Gene_Symbol
Caption: antibody. The RNAi Consortium (TRC) identification numbers for the shRNAs used are given in **Table S15**
Genes (33): SEC16A, TRIM29, PRKCSH, SURF4, PDIA4, PICALM, LGALS3BP, QPCT, FAF2, ATAD3A, ANKRD13A, PABPC1, SORCS1, TRIM21, RASEF, ARCN1, KDELR1, GANAB, TNRC6B, HACD3, YBX1, GIPC1, SRP14, PTBP1, MAT2A, KDELR2, SET, KDELR3, KLHDC10, PABPC4, ARL6IP4, HDAC2, CSNK2A1

Column: NIHMS723235-supplement-Table_S15.xlsx-Sheet1-Gene_Symbol_1
Caption: antibody. The RNAi Consortium (TRC) identification numbers for the shRNAs used are given in **Table S15**
Genes (26): QPCT, CTSD, UBR3, UGGT1, ISG15, SATL1, PHB1, UBR4, TOR4A, PPP1R13L, SIN3B, TNS3, GGCT, ZYG11B, CCAR2, ERH, UBA1, UBXN1, AIMP1, SAE1, HSPB1, CHUK, SIRT2, PARK7, TBCD, SAP18

Column: NIHMS723235-supplement-Table_S7-S13.xlsx-Table_S7_1h_30_C-GeneSymbol
Caption: and in lysosomal targeting (LAMP1) were reduced, and a few new interactions were gained (**Supplementary Table S7**)
Genes (479): SFXN1, TUBA8, SF3B2, RUVBL1, ESYT2, STT3A, TTBK2, EIF3A, ACSL3, TP53, RPL35A, DNAJB2, ACTR1A, ELOC, EIF3F, MYO1G, SEC61A1, PSMB3, PHGDH, CAPNS1, PRDX1, NCBP2, TRIM29, RFC4, UBAC2, ZYG11B, NIPSNAP1, YWHAB, CTNNA1, AMFR, SLC25A13, MRPL11, EIF3I, HRNR, PLOD2, FLNB, POGZ, MYO6, XPO1, UBR5, IGF2BP3, HSPH1, C3, BAG2, AHNAK, MCM4, PCBP3, CCDC80, PHB1, SLC25A3, CALM3, CDC37, RACK1, MCM7, UQCRC2, HAX1, PCBP2, GANAB, SSR1, RPL14, SERPINC1, KANK2, PPP2R1A, ANKRD13A, RPL5, DERL1, RPL8, FHL2, ATP5F1A, SRP14, PABPC4, SSBP1, MEN1, CANX, ZNF281, COPG1, SEC23B, PGRMC1, PDCD6, UGGT1, SPTBN1, IGF2BP2, KPNB1, MVP, PURB, SERPINH1, DHRS7B, HNRNPC, CALML3, UBE3C, IMMT, ATP2A1, HSPD1, MAT2A, KRT18, RPL24, LIMCH1, SDHA, EIF3E, TECR, MYO1D, PSMA3, CDH1, KHSRP, DLST, CLPTM1, MAP1B, RPL15, FASN, TPM4, MYH7, GFPT2, TNS3, PSMD13, HDAC2, CKMT1A, PSMD4, PTCD3, LGALS3BP, PTGES, MYO18A, FTH1, MRPL41, SNRPA, TRIM21, PSMA5, PABPC3, KTN1, MYH2, NCAPH, ARL1, ACTN1, TMOD3, NAP1L1, RASEF, SMARCC2, AKAP12, PSMC6, MCM2, PGK1, PRRC2C, TPR, ANXA1, TOP2A, CALML5, KPRP, PSMA2, EMD, PSMD3, CCT2, PSMB2, RPLP1, RCN1, COPB2, UBR4, PSMC4, SSR4, DBN1, RPL36, TUBB1, PTMA, TELO2, STOML2, HSPA5, DSTN, PSMC5, ECI2, SLC25A11, VCL, MYH9, RPLP0, YWHAZ, SFN, VTN, EXOSC6, POLR2E, ERGIC1, KLHL22, EPPK1, PSMB4, PSMD6, SLC25A12, PSMA8, EEF2, CNOT12, TMEM40, SRRM1, TAX1BP1, ENTPD4, CCT4, PDIA3, SKP1, EGFR, RPS13, EBNA1BP2, GLO1, UBXN1, RPLP2, IL1R2, UPF1, TMX3, PSMA4, ACTN4, MYH4, TM9SF3, HSPA8, SLC25A24, SEC23A, TPI1, PSMC2, SEC24C, MAN1B1, DAP3, PFKL, PSMA1, ATP5MF, COPB1, SEC14L3, PABPC1, FLG2, HPX, ACTN2, TF, PSMD11, EEF1B2, MYO1C, EZR, TPM2, HSP90B1, RPN1, RPL3, RARS1, ARCN1, GNAI3, CAV1, NCBP1, ERAP1, LRPPRC, HNRNPUL1, PDIA6, CCAR2, DSP, RAB3B, HSPA9, AAR2, MYL12A, SNX27, MYH11, RDX, LMNB1, DCTN1, KPNA5, SLC25A10, PSMD12, LAMA3, YWHAE, ENO1, ATP5F1B, KDELR1, PTPN1, LMNA, CTBP2, TOR4A, PSMD14, CFTR, UBA2, PRDX2, DPM1, AFG2A, MT-CO2, ACTR3, MYH7B, EPRS1, DNAJB6, PNN, TPM1, AHSG, VCP, MX1, SFXN3, PYGB, PDIA4, LPCAT1, RPL21, YTHDF3, TIMM50, CAPZA1, IMPDH2, APMAP, MYH13, MYH10, MPRIP, TUBB3, MRPS30, SIGMAR1, RUVBL2, PSMD7, PSMD1, STRAP, PPP2CA, ATAD3A, MMS19, MARCKS, KPNA2, RPL7, CSTA, MYH6, RFC2, ACLY, BSG, PRDX6, COPS4, RAB5IF, DNAJB12, ALDH1B1, RBBP4, KRT7, ITGB4, APOL2, PABPC1L, CCT5, MYO1A, DBNL, PRKCSH, ALDOA, ACSL4, ARL6IP4, MYL9, VAPB, SERPINB12, KPNA6, PSMB8, NPEPPS, DNM2, SPTAN1, DYNC1LI2, LDHA, NCAPD2, PSMC3, KLHDC10, LANCL1, TMEM33, TES, MYH1, MYO1B, NOP53, TGM2, IPO9, RPL10, RCN2, SAR1A, VIM, RTRAF, DYNC1H1, ERH, MCM6, CAD, TUBGCP3, PPP6C, BAG3, CTSD, SPECC1L, CDS2, MOV10, SLIRP, CNN2, SMC4, STRBP, MYH14, PPP1R12A, YWHAG, SLC25A31, ELOB, FAR1, NME1, LDHAL6A, TTI1, QPCT, LIMA1, SCFD1, IPO7, ZW10, MTHFD1, PPP6R1, GCDH, HNRNPM, EIF3K, RPL28, HSD17B4, RPL32, SKIC8, SLC16A1, MYH3, DCTN2, FAF2, TP53BP1, TNRC6B, RPL37A, SEC16A, ADRM1, ISG15, LDHB, HSPB1, GLUD1, PSMB5, XRCC5, SAE1, SRSF9, ATP5PD, LTF, PSMB1, PGAM1, CTPS1, RFC5, GRN, RPS12, PSMA6, CTNNB1, PFN1, DES, FLII, NDUFA9, MYL6, GPRC5A, SURF4, PLEC, CDH3, DNAJA1, SAMHD1, AP1B1, CLTCL1, RPL34, STUB1, PPP2R1B, KDELR2, ATP2A2, CBR1, CALHM3, C1QBP, PPP2CB, RPL10A, PAWR, GMPPA, GRPEL1, YWHAH, TRIM28, CAP1, MX2, CAPN2, NUP205, PSMA7, CAPZB, CALR, UQCRC1, MLEC, ATP2A3, GFPT1, UBTF, RNH1, DNAJA2, DDOST, PCMT1, ARF4, PABPC5, PKM, EIF3M, CALU, LAMB3, P4HB, EIF3L, CLTC, HYOU1, TUBB6, COPE, STAU1, PRPF39, NHERF2, MYH8, ANXA5

Column: NIHMS723235-supplement-Table_S7-S13.xlsx-Table_S8_6h_30_C-GeneSymbol
Caption: and in lysosomal targeting (LAMP1) were reduced, and a few new interactions were gained (**Supplementary Table S7**)
Genes (610): UBTF, UBXN1, PSEN1, TUBB1, BAG2, FTH1, NOP53, GANAB, DDOST, SLC25A13, SFN, BAG5, CFTR, PSMD13, COPG1, HSPA8, PSMD12, SF3B2, RRM2, TUBB6, TTBK2, MARCKS, MYH10, ECPAS, SMARCC2, AGK, SERPINA1, TAX1BP1, QSOX2, COPG2, NCBP1, PPP3CA, SAMHD1, EXOC4, KRT7, PSMA7, PABPC4, MYH7B, TGM2, TP53BP1, PRRC2C, RTRAF, RPL35A, RUVBL1, GNAI3, CDS2, TTC27, PSMA2, SUCLA2, VAPA, LMNB1, CCT8, TOP2A, RANBP1, IPO4, SEC23A, PGRMC2, PDLIM1, SURF4, TGM3, AKAP12, EEF2, CDH3, COPA, AP1B1, SRRM1, NCAPH, GNAI2, RPL3, LANCL1, SPECC1L, PRKD2, RPL21, CCT5, ITGB4, ELOB, SEC22A, LDHB, AHNAK, DHRS7B, PURB, MYH8, SPTAN1, IMMT, RPS13, SDHA, MYH3, RPL8, FLII, PGK1, MYH2, HUWE1, CALM3, CALHM3, ACSL4, NAP1L1, SLC25A10, NUP205, MCM2, RCN2, RFC4, ATP2B1, ELOC, STRBP, MYH11, LDHA, UNC45A, NCAPG, EIF3F, PDIA3, HOOK2, SNX27, PPP6R3, CALR, ERAP1, SLC16A1, MOV10, MRPL41, STRAP, SSBP1, SEC14L3, MIMS1, TAGLN2, DBN1, PRKCSH, SEC24C, PPP6R1, COPB1, EPCAM, RICTOR, A2M, YIF1B, PSMB1, PRDX2, VAPB, MACC1, ENO1, TRIM5, TPI1, LIMA1, NCBP2, PSMC2, SSR3, GPN3, GMPPA, MLEC, SLC25A12, MVP, NDUFA9, RCN1, YIPF5, LDHAL6A, CHUK, NOMO1, SSR4, LAMA5, YWHAH, PTMA, PSMD11, SHMT2, DARS1, TF, DYNC1LI1, PFKL, PSMA4, SEC61A1, TRAFD1, LRPPRC, TKT, PAWR, CCAR2, TRIM21, MRPL11, NDUFS3, ATP5F1B, ICAM1, TNS3, ACSL3, CALU, HACL2, ATP2B4, ZW10, AUP1, TTI1, ANXA3, UBR4, DNAJB2, SIGMAR1, ATP1B1, NME1, CANX, MYO18A, COPS4, TELO2, IPO7, RPL34, GOLM1, THEM6, TM9SF3, DERL2, TPP1, MYO1B, PIGS, PPP1R12A, PSMA1, MYL6, CLPTM1, EHD1, RAB18, PCBP2, SLC25A3, MYO1C, RFC5, CAP1, XPO5, TNPO3, TMEM43, RPLP1, DNAJA2, MYL12A, MEN1, GFPT1, GRN, RPL32, YWHAB, SKP1, ERLIN2, SLC16A3, STAT3, RAB3B, SSR1, MX2, UMPS, NOMO2, FAM91A1, ITGA3, DAAM1, ITGA2, SPTLC2, THADA, ARCN1, STAU1, EZR, HSD17B12, PIGU, MDH2, KPRP, GCDH, PSMC4, TPR, CAD, DSTN, NCAPG2, HAUS8, ACTN1, KDELR1, PPP2R1B, DYNC1LI2, IMPDH2, IQGAP3, ZC3H18, EPPK1, CHTF18, PYGB, FAR1, PHB1, PSMA8, ARPC5L, SEL1L, CTBP2, LRRFIP2, AMFR, HAX1, HSPE1, GRPEL1, TP53, CAV1, PGRMC1, BRAT1, LRRC1, NCAPD2, TPM1, KRT18, CDC37, EIF3A, MYH7, PSMD6, EBNA1BP2, BSG, HNRNPC, MYH14, EMD, EGFR, RHOT2, ACTR2, FHL2, MSN, PABPC1, EIF3L, DNAJB1, POGZ, DENND4C, XRCC5, DSP, THBS2, EIF3I, DNAJB12, PCMT1, STIP1, PSMD7, CDKAL1, LPCAT1, APOL2, SPTBN1, ENTPD4, PRPF39, ARF4, PPP2CA, PTPN1, UQCRC2, MAP1B, SEC16A, TOR4A, CCT4, SCRIB, PSMB8, ATP5PO, GLUD1, NHERF2, TUBB3, PDXDC1, RDX, MYH4, YWHAG, DNAJB6, MRPS30, CCDC80, BAG3, PCDHGB5, IARS1, MYH13, CALML3, HSPBP1, TMX3, CTSB, POLR2E, TUBG2, TMEM40, ATP5PD, FLNB, PLPP6, ADRM1, ESYT1, C1QBP, MT-CO2, ECI2, PSMB2, RPL37A, TMEM33, MTHFD1, MYO6, NUP155, HYOU1, PDIA6, IPO8, AFG2A, CLTC, LIMCH1, PPP2R1A, SAR1A, ATP2A1, TNRC6B, SAAL1, KPNA2, ERGIC1, DBNL, AGPAT2, TRIO, EIF3E, NCLN, PDCD6, RUVBL2, TUBA8, PTCD3, RPL7, PPL, NHERF1, MCM4, RIOK3, LAMA3, LMNB2, PABPC1L, TIMM50, HSPA5, RPL24, IPO9, SEC23B, MYH6, HSPA4, RNH1, PSMB4, DCTN2, P4HB, UBAC2, GDI2, PSMC6, RASEF, NEDD4L, C9, RPL10A, STT3A, TPM2, YWHAZ, CCT2, PXDN, SFXN1, TES, TBC1D9B, NTPCR, KDELR2, MAP2K3, TMEM165, SLC25A31, SFXN3, PLEC, VDAC2, SERPINC1, NIPSNAP1, PSMC5, PLD3, HSPD1, HSPH1, RPL15, LTF, CDH1, PPP2R2A, STK3, CTSD, DNM2, XPOT, RAB5C, TMOD3, TARDBP, ALG1, LGALS3BP, DNAJB14, XPO1, SLC30A7, PDIA4, CIP2A, TOR1AIP2, PRDX6, PSMD14, QPCT, TRIM29, DPM1, YME1L1, CAPZA1, GPRC5A, COPE, TM9SF2, EXOSC6, COPB2, VTN, EIF6, YWHAE, TPM4, CTPS1, SLC25A11, HSPB1, PNISR, PKM, ACTN2, MYO1D, RACK1, DHCR7, IL1R2, PSMC3, MCM7, LAMB3, PPP2CB, STOML2, MYH1, DNAJB5, MCM6, DCTN1, UPF1, UGGT1, SLC27A3, RFC2, CNOT12, PARK7, PSMB3, HPX, PSMB5, PRDX1, SLC25A22, IGF2BP3, KRT80, ACTR1A, SLC27A4, ARF6, BRI3BP, MX1, PNN, RAB5IF, ANKRD13A, UBR5, FLG2, SEC61A2, PSMD1, SRSF9, VCP, MYL9, HSPA9, NPEPPS, HSPB8, EXOC8, KPNB1, VPS4A, ACOT9, CPNE1, RPLP2, VWA8, RPL14, SLC35E1, PCBP3, SKIC8, SMC4, ARL1, PSMA5, ESYT2, DLST, RPL36, ERLIN1, MYH9, AIFM1, MPRIP, RPL10, IGF2BP2, RPS12, HNRNPUL1, CTNNB1, HSPA4L, ACTN4, KLHL22, MAT2A, MYO1A, PSMD3, MMS19, KTN1, CLTCL1, DAZAP1, PTGES, TRIM28, ATP5MF, UBE3C, DNAJC7, PFN1, PSMA3, PABPC3, RPL5, TUBGCP3, LMO7, CAPZB, AIMP1, DAP3, ATP5F1A, TMEM161A, DNAJA1, SERPINH1, RBBP4, PSMA6, LMNA, EPRS1, SLC25A24, UGDH, CBR1, RARS1, CTNNA1, AHSA1, AHCY, C3, CEPT1, SAE1, SNRPA, GPI, ATP2A3, SCFD1, ISG15, TECR, CKMT1A, RPL28, ATP2A2, ATAD3A, DERL1, PPA1, SLC39A14, MYO1G, FKBP8, DYNC1H1, FAF2, RPN1, PHGDH, HSP90B1, TRIM32, PSMD4, HNRNPM, EEF1B2, RPLP0

Column: NIHMS723235-supplement-Table_S7-S13.xlsx-Table_S9_24h_30_C-GeneSymbol; NIHMS723235-supplement-Table_S7-S13.xlsx-Table_S10_24h_reversal-GeneSymbol
Caption: and in lysosomal targeting (LAMP1) were reduced, and a few new interactions were gained (**Supplementary Table S7**)
Genes (198): TRIM29, PPP2R1B, PSMC3, KRT7, MYO1A, PSMD12, SVIL, ARF6, TPM2, PSMC4, MYH14, PPP2CB, TMOD2, LAMB3, PTGES, MYO1C, HSPB1, PPP2R1A, IPO9, YWHAH, SERPINH1, APOL2, EEF1B2, MYH11, BAG3, PDIA6, MYO1G, RPN1, KRT18, CALHM3, IL1R2, CANX, RCN2, YWHAG, XRCC5, TPM1, SLC25A31, CLTCL1, YWHAE, PFN1, TUBA8, S100A9, PSMC6, PRDX6, ATP5F1A, RCN1, PSMA4, ACSL3, DYNC1H1, GRN, TGM2, TUBB6, DNAJB2, TPM4, DHRS7B, LMO7, XPO1, PSMC2, HSPA9, MYH13, VTN, CAPZA2, KPNB1, SLC25A3, MYH9, MYO6, IMMT, SSBP1, RUVBL1, MYH3, HRNR, DES, MYO1D, HSPA5, MYH7, SURF4, MYH2, ZW10, DNAJA2, PKM, MYL6, PSMD13, HNRNPC, MYH7B, EMD, PSMD3, BAG5, TUBB3, TECR, YWHAZ, DNAJA1, MYL9, ATP5F1B, PSMD11, MYH10, LIMCH1, ACTN4, EBP, CAV1, ACTN2, PRKDC, MYO1B, AP1B1, TMOD3, ACTN1, ARF4, SLC25A1, VIM, MYH1, DBN1, CFTR, RPL8, SPTAN1, ERAP1, PIGU, C3, ATP5MF, STOML2, DSP, VCP, NPEPPS, DNM2, PABPC4, LAMA3, FTH1, SLC25A11, CALM3, SAE1, FLII, ERH, LIMA1, NHERF2, ARPC5L, MYH4, TRIM21, RPL14, HSPA8, RPL7, CBR1, RPLP0, CHTOP, PRDX2, PABPC1, YWHAB, PLEC, QPCT, KRT72, RPL28, SLC25A24, TUBB1, CLTC, UQCRC2, CAPZB, EHD1, AAR2, ATP2A1, MCM7, HYOU1, CAPZA1, RASEF, ENO1, LRRFIP2, CALML3, RPS12, TIMM50, FLNB, PSMD7, MYH6, SFXN1, C1QBP, S100A8, TNPO3, RPS13, ATP2A2, SFN, RPLP2, HSPD1, HNRNPM, ARL1, PSMB8, PSMB3, HSP90B1, SPRR1B, PPP2CA, FAF2, ARPC4, RPL24, ECI2, NDUFA9, ACSL4, MYL12A, EEF2, BAG2, MYH8, FLG2, TTBK2, HSPH1, LGALS3BP

Column: NIHMS723235-supplement-Table_S7-S13.xlsx-Table_S11_SAHA-GeneSymbol
Caption: and in lysosomal targeting (LAMP1) were reduced, and a few new interactions were gained (**Supplementary Table S7**)
Genes (677): NUP205, PSMD11, SEC23A, RPL14, YWHAZ, CAPZA1, MAP1B, CLTCL1, NUP155, RNH1, CHTF18, PSME2, LMF2, UPF1, KPNA2, SLC25A31, MYH7, TNRC6B, YME1L1, PPP6R3, DSTN, AARS2, ECPAS, ACTN1, CBR1, HYOU1, MYH11, HSPA4, TOR4A, C3, CALU, FAM91A1, LAMA3, NME1, HSPA9, TP53, KDELR3, EXOC7, PDIA4, TARDBP, ACSL4, UBR4, TNPO3, FHL2, ATAD3A, SLC39A14, PDXK, SAR1A, ABCB7, GALK1, ELOC, UBXN1, SLC25A11, SUCLA2, EVI5L, RPL34, SFXN1, DDOST, HPX, LAMA5, ACTN2, ATP2A1, IL1R2, MYH10, TRIM32, ITGB4, DNM2, ENO1, TBC1D9B, SUGT1, PRDX3, RARS1, PGAM4, STRAP, TKT, CALR, PSMA7, DYNC1LI1, TM9SF2, ACTN4, ISG15, DPM1, SACM1L, DARS1, AUP1, RPLP0, DAAM1, VWA8, RHOT2, HNRNPM, GNAI3, ZNG1E, CCAR2, ATP2B4, B2M, PARK7, ALG1, CCDC80, MCM7, SMC4, GCDH, SEC23B, FTH1, PDIA6, P4HB, MVP, PSMA8, ACADVL, FSCN1, BTAF1, NCBP1, EIF3A, STT3A, IGF2BP2, ESYT1, OGDH, ATL2, KDELR1, KALRN, IDH3A, ATP2A2, TUBG2, PSMD1, MYH1, TMX3, PABPC5, EIF5A, DSP, CTPS1, PRDX1, SDHA, ACTR1A, EIF6, TMEM43, OTULIN, LMNA, RUVBL2, TK1, KPNA5, PEX6, THEM6, TPR, HSPA8, CTNNB1, MRPS30, MTOR, SEC61A2, LRPPRC, KTN1, AHSG, EBP, EIF3F, SLC30A7, PZP, RPS15, DNAJB14, ATP2B1, ATP5MF, TPM1, NUP188, GDI2, YWHAB, HSD17B12, PPP2R2B, AIFM1, ATP5PD, LAMP1, RPL10A, HAUS8, KPNA6, PGAM1, DYM, ADAM17, COPB2, PSMB1, GPRC5A, RPLP1, EEF1B2, MDH2, EZR, RRM2, HAX1, MTCH2, VDAC2, USP9Y, UGDH, NDUFA9, RIOK3, EXOC4, YIPF5, CTSB, TMEM165, NPC1, CALHM3, PSMB3, MRPL41, TPM2, PKM, ELOVL5, MYH4, RAB5B, PPP3CA, MTHFD1, STUB1, HSPB1, PRDX6, HSP90B1, RPL24, YWHAH, UBAC2, TUBA8, RPN1, SCRIB, RASEF, MYH6, LAMB3, SLC27A3, DCTN1, IPO9, PPP6R1, KHSRP, SLC25A13, LGALS3BP, UBE3C, GFPT1, DYNC1H1, GNA11, ATP5PO, PSMC3, DERL1, CCT8, TMOD3, MYH2, KPRP, NTPCR, PABPC1L, TRIM28, RANBP6, PIGS, ZNG1B, CAP1, MT-CO2, IPO8, EEF2, NHERF1, TAX1BP1, ATP5F1A, ABCB8, TM7SF2, COPB1, RHPN2, RPS13, STRBP, UQCRC1, NPEPPS, SEC24C, ATP1B1, ACLY, PSMC6, XPO1, CTBP2, AARS1, ACSL3, TELO2, LDHA, NIPSNAP1, CTSD, SAAL1, NCAPG, MYH14, ATP5F1B, PSMD14, CIP2A, CTNNA1, IMMT, UBA1, APOL2, XPOT, RNF213, SSR4, CDH3, INPP5K, SFN, SLC25A1, DNAJA2, ENTPD4, CHPT1, CCT4, ANKRD13A, MYO1C, PTMA, RPL10, MAN1B1, RAB14, VCP, CDKAL1, RAC2, RICTOR, YWHAE, NCLN, KDELR2, CAPZA2, RFC4, CAD, SPTAN1, LMNB1, RPL21, ATP5PB, TUBB1, SNX27, SEL1L, IPO4, IQGAP3, SLC25A24, ARF6, PSMA1, PTGES, MIMS1, GART, ARL1, HNRNPUL1, PSMB8, PSMC4, PSMA4, AAR2, CCT2, RFC5, STAT3, RAB3GAP2, VPS4A, RHOC, EGFR, PLPP6, HDAC2, HOOK2, NAGK, MYL12A, GFPT2, QSOX2, PSMC2, PSMD7, IGF2BP3, DAZAP1, TUBB3, EMD, RFC2, EIF3I, PPP6C, MMS19, KRT80, UQCRC2, FLNB, SRRM1, TRIM29, ESYT2, FASN, PYGB, KPNB1, RAB18, SERPINH1, RPL3, MYH8, TMEM33, GRPEL1, RAB5C, BAG2, LTF, NCEH1, HNRNPC, TPI1, BAG3, GRN, NUP210, EPCAM, COPA, IDH3B, RPL28, DCXR, COQ8B, PCF11, THBS2, A2M, MYH9, ICAM1, PLEC, PPP2R1B, ANXA5, SEC16A, DNAJB1, GPN3, CNIH4, CPNE1, RUVBL1, FASTKD4, EHD1, MACC1, PSMD3, AFG2A, SLC27A4, CAPZB, GPI, DENND4C, ANXA1, KANK2, SLC25A3, COPG1, ATP5MG, GNAI2, HSPH1, ALG2, SCAMP2, FLII, IPO11, ARF4, RPL5, APMAP, MDH1, COG3, SLC25A10, TTI1, MYO1D, SF3B2, LTN1, PPP2R1A, MYH3, YWHAG, TAF10, PTPN1, HSPA5, NOMO1, HACL2, PCBP2, PI4KA, ERLIN1, SLC9A1, ITGB1, RACK1, OSMR, PSMB4, PLOD2, UMPS, EXOC2, RDX, AKAP12, GLS, CCT5, DNAJB6, CNOT12, SLC25A12, RCN2, PRDX2, PPP2R2A, NOMO2, TECR, VPS4B, NAP1L1, ALDH1B1, MAT2A, RAB3B, DGKA, SSR1, GYS1, HSPB8, SFXN3, VAPA, TPP1, NCAPG2, MCM6, CAST, DLST, ACOT9, PRKDC, CAPN2, ITCH, LRBA, TNFAIP2, NEDD4L, SMARCC2, ATP2A3, PABPC4, IMPDH2, ABCC11, RCN1, NBAS, MDN1, PSMA5, TRIM21, MYL6, ITGA2, COG6, HSPA4L, AHCY, SEC61A1, DHRS2, PGAM2, SURF4, IARS1, DYNC1LI2, GSDMD, XRCC5, PPP2R2D, TM9SF3, FKBP8, SNRPA, PGK1, CLPTM1, LIMA1, ATXN10, PYGL, ALDOA, EPPK1, FAR1, CEPT1, CFTR, PSEN1, YIF1B, HUWE1, PCDHGB5, PSMA6, SAMHD1, ECI2, CDS2, NCAPH, PLD3, COPE, C1QBP, ABCE1, AGK, FIGNL1, EBNA1BP2, CANX, MAP2K3, VTN, UBR5, TES, DNAJB5, LDHAL6A, EPRS1, TNS3, TF, MYO6, NCAPD2, MYO1B, THADA, PHGDH, TPM4, ZNG1A, TUBB6, ADRM1, PSMD4, DHCR7, ERGIC1, PRKD2, PCBP3, FAF2, PSMD8, PDIA3, MSN, STAU1, PDXDC1, PPP2CA, PGRMC2, ITGA3, TTC27, DNAJB12, ABCB10, PSMD6, PFKM, DAP3, PRPF39, PSMC5, SLC25A40, ERAP1, IPO7, AGPAT2, AHSA1, PSMB5, SLC16A1, XPO4, CLTC, USP9X, TGM2, KLHL22, PGRMC1, MARCKS, PSMD13, PSMB2, HSD17B4, SKIC8, SAE1, AMFR, LMAN2, KRT7, TRIO, GDI1, COPG2, LRRC1, TOP2A, PXDN, YTHDF2, AIMP1, UBA2, PCMT1, LMBRD2, PABPC3, BSG, TMEM40, ZW10, BRAT1, VAPB, SLC35E1, QPCT, PABPC1, PURB, LPCAT1, HSPD1, PXN, H1-10, RPLP2, NHERF2, TIMM50, ELOB, RPL8, TMEM70, XPO5, RBBP4, MRPL11, SPECC1L, LDHB, SERPINC1, PPP2CB, PSMA2, RPL7, SIGMAR1, SPTLC2, SLC25A22, MYL9, RPS12, CHUK, PPA1, RPL37A, PRKCSH, PFN1, FBXO21, GANAB, TOR1AIP2, SLIRP, PSMA3, ACSL1, SPTBN1, HRNR, PSMD12, DNAJB2, RPL15, BAG5, TMEM161A, STOML2, OAT, DERL2, P4HA2, MYH13, UNC45A, MYH7B, DNAJA1, AGO2, MCM4, SLC16A3, RAB5IF, AHNAK, UGGT1, PDHB, PFKL, DBN1, CDH1, KRT18, DNAJC16, TRAFD1

Column: NIHMS723235-supplement-Table_S7-S13.xlsx-Table_S12_TSA-GeneSymbol
Caption: and in lysosomal targeting (LAMP1) were reduced, and a few new interactions were gained (**Supplementary Table S7**)
Genes (506): ACTR2, IMPDH2, CAST, CTSB, PSMC2, TAGLN2, ATP1B1, MYH3, RANBP1, RPL8, CCAR2, AHCY, IMMT, BTAF1, TTC27, AHNAK, PSMD1, PLPP6, HAX1, PYGB, BLMH, RPL36, LMNA, MMS19, FLG2, AMFR, RAB5A, NTPCR, DDOST, MYO6, PSMA1, SKIC8, CDC37, PSMC6, B2M, SAMHD1, ACTR3, CAPZB, RFC2, IARS1, C1QBP, PHB1, PRDX1, PSMD14, CALHM3, RHOC, PSMC3, TM9SF2, PSMC4, SLC25A24, PLEC, EPRS1, DBN1, COPG2, CAPZA1, MYH2, EZR, PGRMC2, PABPC3, TPP1, TMEM43, FSCN1, CALR, PSMB1, XPNPEP3, STAT3, PTGES, PPL, SFXN3, LMAN2, MYH1, TUBB1, DNM2, STT3A, EEF2, CEPT1, YWHAG, RPL14, RAB5C, YWHAH, PKP1, DNAJB2, EIF3L, ACLY, PSMA8, VCL, MYL6, A2M, MYO1G, TARDBP, MDH2, TUBB6, GDI2, TUBB3, SERPINC1, HSPD1, PPP2R1B, CAD, TIMM50, ATP5F1B, COPB2, KTN1, HRNR, PSMD11, DNAJA2, SDHA, GART, PIGU, AARS1, CALM3, TGM3, KPLCE, GMPPA, GPI, SLC25A12, ERLIN2, VDAC1, HYOU1, PLS3, HNRNPM, STOML2, STRAP, KRT72, RARS1, SSR4, STAU1, SERPINA1, EIF3I, SPECC1L, PSMD13, GSN, HSPA1A, GDI1, TRIM32, MTHFD1, TPM4, SAE1, PPP2R2A, PDIA3, ACSL4, PPP6R1, MYL9, CBR1, ATP2A1, MYH6, CNN2, YME1L1, SFN, DNAJA1, SLC25A10, MCM6, NDUFS3, CTNNB1, CSTA, DLST, DNAJC7, ACSL3, PGRMC1, PGD, TP53BP1, HSD17B4, TMEM33, ACTN4, RPL24, ZW10, NAGK, EHD1, ABCE1, PSMA3, SSR3, SLC25A11, SEC23B, CHUK, RDX, XRCC5, PGK1, KHSRP, P4HA2, DCTN1, LRPPRC, TPM2, RPL34, CAP1, ESYT2, LIMA1, PSMC5, GNAI2, RAB5B, PRKCSH, NOMO2, KPRP, ANXA5, SEC16A, PGAM2, GLO1, ARPC2, MYO18A, VCP, SMC4, UBXN1, SLC25A31, HSP90B1, FLNB, SCFD1, MYO1B, ERLIN1, PRDX3, NDUFS1, TOP2A, PSMA7, RASEF, ELOB, VDAC2, FLII, CTSD, SSR1, KRT7, RPL28, AP1B1, MCM2, PCBP3, PDIA6, RHOA, ESYT1, NIBAN2, DERL2, LGALS3BP, PCBP2, TKT, RPLP1, NCAPH, CTPS1, EIF3F, ITIH2, PPP2CA, PHGDH, EIF3K, WARS1, KPNB1, DBNL, MARCKS, CALU, CLTC, PKM, NME1, STIP1, MYH8, CFTR, PRKDC, RNH1, CHTOP, CCT4, COPB1, MYO1D, RPL3, TMOD3, TES, CTNNA1, CLIC1, DCTN2, PSMB2, SNX27, FH, IPO9, RCN1, SERPINB12, HSPA5, PRDX6, PDHB, CDH1, DNAJB1, KPNA2, MDH1, UBTF, CAPN2, NCAPD2, BAG2, COPG1, MYH13, NPEPPS, PICALM, ANXA3, PGAM1, PSMD12, CCT5, PPP2R1A, CNOT12, SCAMP2, SRP14, PSMA4, EEF1B2, HSPBP1, TAP2, FASN, GPRC5A, NOMO1, PDIA4, DLD, GLUD1, TUBA8, FHL2, PURB, IDH3A, ADRM1, ANXA1, HSPA4, HSD17B12, PNN, QPCT, DARS1, LDHB, TF, BSG, MCM7, RACK1, ITGA2, ETFA, PSMA5, ATP5PO, EPPK1, AIMP1, LDHAL6A, CYB5B, NCLN, RCN2, DNAJB12, LIMCH1, PFN1, TRIM29, EPCAM, RPL7, RRM2, TPI1, MYH4, DYNC1H1, BAG5, EIF3E, PSMD7, PABPC5, SLC25A3, GANAB, UGDH, HSPE1, EIF6, BAG3, MSN, SSBP1, GRN, OGDH, PRDX2, ENO1, YIF1B, DSC1, UQCRC2, POF1B, PCF11, MYH11, P4HB, NHERF2, MYH7B, ITGB4, ARF4, DSTN, AIFM1, KRT18, PDXK, MYH7, NUP210, ARF6, UMPS, PABPC1, APMAP, SPTLC2, ATP5MF, NHERF1, COPS4, YWHAB, ACTN2, DSP, TTI1, EBP, ARL6IP4, RAB18, UBA1, AHSA1, TRIM28, GCDH, CCT2, LTF, TTBK2, MCM4, MPRIP, FTH1, NCEH1, CLPTM1, MAT2A, CCT8, PABPC4, EGFR, FAF2, SPRR1B, MYH14, TPM1, ECI2, PSMD6, DNAJB5, HNRNPUL1, PSMA6, SHMT2, SPTAN1, HSPA9, YWHAZ, HSPB1, TGM2, SEC61A1, RUVBL2, H1-10, ANKRD13A, GGCT, RAB14, ATP5PB, YWHAE, ACTR1A, TRIM21, S100A9, LMNB1, MLEC, MYO1A, RPLP2, COPA, SFXN1, SEC22B, HSPA8, ATP2A2, DNAJB6, PARK7, PSMB5, ALDOA, TNS3, SKP1, SPTBN1, MYH10, SLIRP, TMEM165, PSMD3, NUP155, GNAI3, HNRNPC, ERAP1, PFKL, HSPH1, NAP1L1, APOL2, PDLIM1, KRT80, SERPINH1, PSMB3, RPLP0, PPP2R2D, RPN1, PPP2CB, LAMP1, AGPAT2, ITGB1, PSMB4, UBA2, MYL12A, ATP5F1A, EMD, LMO7, RUVBL1, HSPA4L, IDH2, VAPA, SURF4, ARPC1B, PSME1, CANX, PPP3CA, FABP5, ITGA3, SLC16A1, XPO1, LAMB3, MYH9, PSMD4, ATP2A3, SLC25A13, STUB1, DPM1, CDS2, VAPB, PSME2, VIM, PGAM4, PAWR, ACADVL, MYO1C, TPD52L2, ACTN1, PABPC1L, C3, CAV1, PYGL, UNC45A, LDHA
